Paper: PMC10545657
Source: Rummagene, which extracts columns of genes from supplementary tables. Genes are given as human symbols even where the study used another organism, and not in the table's order.

Column: 13346_2023_Article_1360.nxml--Formula_No
Caption: inputs and the measured outputs through the mathematical models’ construction. A fully randomized design (3**2**)  Formulations and properties of APO-loaded CPT/CS hybrid NPs prepared according to a fully randomized design (32)AF1F2F3F4F5F6F7F8F9
Genes (7): F5, F8, ATP5PF, F9, F2, F7, F3
